Paper: PMC4216004
Source: Rummagene, which extracts columns of genes from supplementary tables. Genes are given as human symbols even where the study used another organism, and not in the table's order.

Column: pone.0110316.s004.xlsx-Table_S3-Unnamed_22; pone.0110316.s002.xlsx-Table_S1-Unnamed_22
Caption: significantly up-regulated (Effect size >3) in the tumor group compared to the astrocyte group (**Table S3**)  Top 65 cell surface sialoglycoproteins overexpressed in GBM patient tumor cells. (XLSX)  Click here for additional data file
Genes (129): CD244 IL6ST BST2 LAMP2 CD2 CD68 PTGFRN THY1 VCAM1 JAM2 THBD PVR ITGA5 FGFR2 CD40 IGSF8 LAMP1 CD58 ANPEP CD200 CD248 PTPRC F11R SDC1 GGT1 CDH2 NECTIN1 ATP1B3 ABCG2 CD5 ENPEP TLR2 MRC1 ICOSLG CD96 MCAM ITGB3 IL3RA NECTIN2 JAG1 CD37 NT5E CD74 CD38 ALK BST1 CD6 CD180 L1CAM ABCB1 TFRC SPN NECTIN3 ICAM3 ADGRE2 MRC2 BSG LILRB4 CD34 PDCD1LG2 IGF2R CD59 CDH1 ITGB1 CD44 CD151 CD209 CCR9 NCAM1 TNFRSF4 CD63 CD36 TNFRSF8 CXCR4 IL18R1 CD109 ACE F3 ERBB2 CD86 ITGA1 LAIR1 ITGA6 ICAM1 CDH5 CD276 CD14 ITGAV GYPC INSR IGF1R KIT NGFR CDCP1 SEMA4D DPP4 CD7 CD274 CD47 CR2 MELTF PTPRJ CD84 CD93 NRP1 PLAUR TLR3 PROM1 SELL ALCAM SELPLG ICAM2 CD48 CD163 PECAM1 LRP1 IL2RG PRNP CD320 FAS ITGB4 SIRPB1 IFNGR1 MME SEMA7A CD82 FGFR1 ITGB2 LEPR

Column: pone.0110316.s003.xlsx-Table_S2-Unnamed_2
Caption: 819 molecular functions were assigned to these proteins and detailed in Fig. 5B and **Table S2**  PANTHER classifications of cell surface sialoglycoproteins identified in glioblastoma cells, astrocytes and neural progenitor cells. (XLSX)  Click here for additional data file
Genes (599): ABCC3 VCAM1 ITGA5 SLC39A6 CD59 DSG2 SLC2A1 BST2 LYPD3 NID2 IL3RA NPC1 STEAP4 ATP6V0A1 ADAMTSL4 CD86 AEBP1 STEAP3 CD34 HSP90B1 FGFR1 NID1 MMRN2 COL11A1 CAPRIN1 IL18R1 ADGRL3 SLC12A4 TNFRSF8 LAMA4 FAT3 EXTL2 SLC31A1 PSAP ICAM1 APLP2 GDF15 IGSF1 EGFR PCDH17 CTSG DDR1 CDH5 GPR39 MICA LAMC1 PDGFRA BSG CD300LF ITGAX TTYH1 CD48 COL17A1 TSPAN31 SEZ6L2 LDLR SYPL1 ITGA7 CTSD BCAN GGT1 CD7 NRCAM CD96 CDH6 SLC17A5 GGT5 SIRPA THY1 COL6A3 CADM1 PTPRB ABI3BP CD163 FSTL1 TFRC GNAS DKK1 PLXNB1 SERINC3 SLC1A5 APOE ERAP1 F3 OXTR PVR CD209 SLC12A2 PEAR1 MGAM PLAUR LILRB4 CNTN1 CD6 HLA-A PROM1 EPHA2 SLC12A7 DSG3 SLCO4A1 ERLIN2 SLC9A1 NRP1 NPTN SYNPO CYBB ALCAM MSLN CD70 SLC12A6 NLGN4X SPINT1 CX3CL1 GPC6 CACNA2D2 MMRN1 COL14A1 PLPP3 KIT BCAM ITM2B F2 AXL MMP1 CD8A B2M GRN ICAM3 CALU GLG1 SPARC CDH2 PTPRF TRHDE PLXDC1 EPHA5 IGF2R LAMB1 NCAM2 SLC1A3 FREM2 B4GALNT1 GPR176 SYT1 ADCY9 ITGA6 LRP1 TSPAN15 GAS1 SERPINB1 ITGA3 GALNT1 ADGRG1 ENG ADAM17 IL1RAP PLPP2 AGRN ATP7A SERPINE2 NTRK2 CD109 TFPI PTPRE SLC30A1 ST3GAL1 CXCL16 SLC12A9 DDR2 ITGA4 CDON ECE1 PTK7 CD84 CR2 CLN3 CD82 EVI2B RGMA ADGRF5 DPP4 ANGPTL4 SLC7A11 P3H1 CD1A SERPINB2 LOX SLC44A2 CD36 ADGRG5 PROM2 COL1A1 VWF ADGRG6 SLC19A1 MUC16 ENPEP FAM20C SIRPB1 SLC7A5 GPC1 ADAM9 DST ANGPT2 GPC2 CCR9 SORL1 XYLT1 CD55 VIM ABCB6 ATRN SCPEP1 FN1 CNTFR NCAN SLC2A10 CRIM1 FZD1 ICAM2 CD74 LAMP1 ADAMTS1 TNFRSF18 ABCC2 ABCA8 JAG1 KIRREL1 UNC5C NECTIN1 ACP3 FGFRL1 PTPRC EMILIN2 PODXL ACE FBLN2 TYRO3 LY75 NECTIN3 ITGB2 ADGRL4 LAIR1 SLC29A1 HLA-B PDCD1LG2 HM13 ALK SLAMF6 SCARB2 ROBO1 QSOX1 SLCO3A1 STAB1 NFASC SLC14A1 SLC38A5 PODXL2 EMILIN1 ULBP3 PIEZO1 CALR SERPINI1 ITGAM ITGAL CADM2 CRYAB ATP1B3 MFGE8 PPT1 PLXNA1 MET ITGB7 CHGA NEO1 NOTCH3 IFNGR1 CSPG4 SLC2A12 CD244 SDF4 DCBLD2 ADAMTSL1 NLGN1 IGFBP7 COL6A1 PLXNA3 ABCA1 ITGB1 IL6ST SLC23A2 LPL ITGAV CLCN3 LSAMP CCDC80 FLRT2 GPNMB ANTXR1 CDH13 COL12A1 ENPP1 QSOX2 IL10RB ITGB8 TM7SF3 PON2 HLA-DRB1 TCIRG1 DCHS1 CNNM3 TSPAN9 P2RY8 CDCP1 CLPTM1 ROR1 FAP PANX1 CFI CD151 MPO SLC38A1 NOTCH1 SERPINE1 LTBP2 NCAM1 INSR ITFG1 NRP2 FBLN1 NT5E FCGRT TEK APLP1 CDH11 LCN2 DKK3 ITGB3 PDGFRB CD248 SPP1 EPHB4 COL6A2 CD47 ANPEP TGFB1 ST3GAL4 SCARB1 PTPRJ SLC22A17 GOLM1 PCDH10 PI16 NECTIN4 PRNP ULBP2 TSPAN4 TLR3 IGF1R SELPLG NGFR SLC4A2 ADAM10 PCDH8 LRRC4B SLC26A2 ADGRE2 SPN AHSG LAMA5 CD99L2 PCDH7 LOXL2 EFNA1 VLDLR THBD THBS1 PTX3 ROR2 EPHA3 LPAR1 FZD6 FUCA2 SDC2 CACNG4 GYPC ADCY6 VASN IFI30 RFNG SDC1 MELTF ITGB5 ICAM5 ABCB1 FGFR2 PRSS23 IL2RG DBH FZD7 SLC5A3 ITGA2 JAM2 FAM20A LRRTM2 ABCC4 CD274 RECK COL5A2 SCUBE3 DSC3 CD5 ITGA1 COL3A1 TPBG FZD2 SLC46A1 MMP15 F11R CDH1 SORT1 IL13RA2 COL5A3 NCSTN L1CAM SLC4A4 LRP8 MPZL1 APP CD1D ITGA9 SLIT2 ADAMTS3 AKT2 CLEC5A AGT HLA-DPB1 ST14 OLR1 COL4A1 TRPV2 SMPD1 PCDH18 GPRC5A FCGR3A ITGA11 ANO6 CD93 CD200 GALNT2 SLC38A2 MATN2 TNC PROCR PTPRG ANTXR2 PTPRZ1 PLXNA2 STRA6 BST1 HEG1 MAPT CD38 DLK1 SMOC1 IGFBP3 NLGN3 CELSR2 ALB COL18A1 GFRA3 PLA2R1 SLC2A13 LRP4 PLTP CLEC11A MCAM MUC4 FLRT3 NPR2 BTN2A1 AKR1A1 MXRA5 ARSF LGALS3BP BGN ERBB2 M6PR ABCC1 MME EPHB2 NOTCH2 PRCP ABCC5 EFNB1 ATP1B1 CD1C PLXND1 CD1B SFRP1 KTN1 EFEMP1 F2R SPOCK1 CD40 CDH3 PTPRK SLC1A1 ALPL CD14 SLC4A7 DNER CSF1 ADGRL2 JAM3 CTSB CD46 B4GALT1 PTPRA SLC6A6 SEMA7A CD44 ICOSLG PTPRM CHRM3 TLR2 SMPDL3B CHL1 SPINT2 SLC6A8 HLA-C CP TTYH3 GLA CD63 SELL ANGPTL2 MRC1 CXCR4 SLC1A2 PXDN SLC7A1 CD58 FOLR1 VCAN SLC2A3 SLC39A14 GPR183 ABCG2 GFRA1 STIM2 NECTIN2 AMIGO2 CXADR LNPEP SLC43A1 GPC4 UCHL1 GCNT1 LEPR CD180 LYVE1 TEX264 SLC1A4 TNFRSF4 SEMA4C RTN4R CD68 SLC5A6 BMPR2 SEMA4D GDPD2 ITGB4 TM4SF1 CALCRL EPDR1 NLGN2 TACSTD2 F13A1 CD300A EFNB2 UNC5B SERINC1 LTBP1 CD276 CD2 COL1A2 CA9 FAS CPM SLC3A2 NHLRC3 TINAGL1 SPTBN1 PXYLP1 LAMP2 CLU FBN1 DAG1
